Paper: PMC3849475
Gene lists read by software from the paper's tables and supplementary files (Rummagene). Names were converted to human gene symbols, whatever the organism studied; row order is not kept.

Column: 1471-2164-14-S4-S1-S3.xlsx-Full_drug-target_network-Target_gene
Caption: The full drug-target network includes 2619 nodes (1286 drugs and 1**3**)  Additional file 3List of pairs in full drug-target network  Click here for file
Genes (1325): A2M, AADAT, AARS1, AARS2, AASS, ABAT, ABCA1, ABCB1, ABCB11, ABCC1, ABCC2, ABCC8, ABCC9, ABCG1, ABL1, ABL2, ACACA, ACACB, ACADS, ACADSB, ACAT1, ACE, ACE2, ACHE, ACP1, ACSL1, ACSL3, ACSL4, ACSS1, ACSS2, ACVR1, ACVR1B, ACVRL1, ACY1, ACY3, ADA, ADCY1, ADH1A, ADH1B, ADH1C, ADH4, ADH5, ADH7, ADK, ADORA1, ADORA2A, ADORA2B, ADORA3, ADRA1A, ADRA1B, ADRA1D, ADRA2A, ADRA2B, ADRA2C, ADRB1, ADRB2, ADRB3, ADSS1, ADSS2, AFG3L2, AGTR1, AGTR2, AGXT, AGXT2, AHR, AKR1B1, AKR1C1, AKR1C2, AKR1C3, AKR1C4, AKR1D1, AKT1, ALAD, ALAS1, ALAS2, ALDH18A1, ALDH1A1, ALDH1A2, ALDH1A3, ALDH1B1, ALDH1L1, ALDH2, ALDH3A1, ALDH3A2, ALDH3B1, ALDH3B2, ALDH4A1, ALDH5A1, ALDH6A1, ALDH7A1, ALDH9A1, ALK, ALKBH2, ALKBH3, ALOX5, ALPG, AMBP, AMD1, AMHR2, AMN, AMT, AMY2A, ANPEP, ANXA1, ANXA2, AOC3, APAF1, APEX1, APOE, APRT, AQP1, AR, ARAF, ARG1, ARG2, ASGR2, ASIC1, ASIC2, ASL, ASMT, ASNS, ASPA, ASPH, ASRGL1, ASS1, ATIC, ATP1A1, ATP2C1, ATP4A, ATP5F1D, ATP6V1A, ATP6V1B2, ATP8A1, AVPR1A, AVPR1B, AVPR2, B4GALT1, B4GALT2, B4GALT3, B4GALT4, BAAT, BBOX1, BCAT1, BCAT2, BCHE, BCL2, BDH1, BDKRB2, BGLAP, BHMT, BHMT2, BLVRA, BLVRB, BRAF, C1QA, C1QB, C1QC, C1R, C1S, C3, C4A, C4B, C5, CA1, CA10, CA11, CA12, CA13, CA14, CA2, CA3, CA4, CA5A, CA5B, CA6, CA7, CA8, CA9, CACNA1A, CACNA1B, CACNA1C, CACNA1D, CACNA1F, CACNA1G, CACNA1H, CACNA1I, CACNA1S, CACNA2D1, CACNA2D2, CACNA2D3, CACNB1, CACNB2, CACNB3, CACNB4, CACNG1, CAD, CALCR, CALM1, CALM2, CALM3, CALR, CALY, CAMLG, CANX, CARS1, CARS2, CARTPT, CASP1, CASP3, CASR, CAT, CBS, CCKAR, CCKBR, CCL2, CCND1, CCR5, CD1A, CD2, CD247, CD33, CD3D, CD3E, CD3G, CD4, CD52, CD55, CD80, CD86, CDH5, CDK15, CDO1, CEACAM1, CES1, CFTR, CHD1, CHRM1, CHRM2, CHRM3, CHRM4, CHRM5, CHRNA1, CHRNA10, CHRNA2, CHRNA3, CHRNA4, CHRNA5, CHRNA6, CHRNA7, CHRNA9, CHRNB1, CHRNB2, CHRNB3, CHRNB4, CHRND, CHRNE, CHRNG, CHUK, CKB, CKM, CKMT1A, CKMT1B, CKMT2, CLCN2, CLCNKA, CLEC3B, CMPK1, CNR1, CNR2, COL1A1, COL1A2, COL2A1, COL3A1, COMT, COXFA4, COXFA4L2, CP, CPE, CPQ, CPS1, CPT1A, CPT2, CRAT, CREB1, CRH, CROT, CRYZ, CSAD, CSF1R, CSF2RA, CSF2RB, CSF3R, CTH, CTNS, CTPS1, CTSD, CUBN, CXCL12, CXCR1, CXCR4, CYB5R3, CYCS, CYP11A1, CYP11B1, CYP17A1, CYP19A1, CYP2B6, CYP4A11, CYP51A1, CYSLTR1, CYSLTR2, DARS1, DARS2, DBH, DCK, DDAH1, DDAH2, DDC, DDR1, DGKA, DGKD, DGKG, DHCR7, DHFR, DHODH, DHRS3, DHRS4, DLAT, DLD, DLG4, DNMT1, DNPEP, DPEP1, DPP4, DRD1, DRD2, DRD3, DRD4, DRD5, EARS2, EDNRA, EDNRB, EGF, EGFR, EGLN1, EGLN2, EGLN3, EHHADH, ELANE, ELOVL4, ENPEP, ENPP1, EPHA2, EPOR, EPRS1, EPX, ERBB2, ESD, ESR1, ESR2, ESRRG, F10, F11, F12, F2, F2R, F3, F5, F7, F8, F9, FAAH, FADS1, FADS2, FARS2, FARSA, FARSB, FASN, FBP1, FCER1A, FCER1G, FCGR1A, FCGR2A, FCGR2B, FCGR3A, FCGR3B, FDPS, FDX1, FFAR1, FGA, FGB, FGF1, FGF2, FGF4, FGFR1, FGFR2, FGFR3, FGFR4, FGG, FKBP1A, FLT1, FLT3, FLT4, FOLH1, FOLR2, FOLR3, FOS, FPGS, FPR1, FSHR, FTCD, FTH1, FTL, FXYD2, FYN, GAA, GABBR1, GABBR2, GABRA1, GABRA2, GABRA3, GABRA4, GABRA5, GABRA6, GABRB1, GABRB2, GABRB3, GABRD, GABRE, GABRG1, GABRG2, GABRG3, GABRP, GABRQ, GABRR1, GABRR2, GABRR3, GAD1, GAD2, GADL1, GAMT, GANAB, GANC, GAPDH, GAPDHS, GART, GATB, GATM, GCAT, GCGR, GCLC, GCLM, GCSH, GET3, GFUS, GGCX, GGPS1, GGT1, GHR, GHRHR, GJA1, GLDC, GLO1, GLP1R, GLP2R, GLRA1, GLRA2, GLRA3, GLRB, GLRX, GLRX2, GLS, GLS2, GLUD1, GLUD2, GLUL, GLYAT, GLYATL1, GLYATL2, GMPS, GNG2, GNMT, GNRHR, GOT1, GOT2, GP9, GPD1, GPR18, GPRC5A, GPT, GPT2, GPX1, GPX2, GPX3, GPX4, GPX5, GPX6, GPX7, GPX8, GRB2, GRIA1, GRIA2, GRIA3, GRIA4, GRID1, GRID2, GRIK1, GRIK2, GRIK3, GRIK4, GRIK5, GRIN1, GRIN2A, GRIN2B, GRIN2C, GRIN2D, GRIN3A, GRIN3B, GRK2, GRK3, GRM1, GRM2, GRM3, GRM4, GRM5, GRM7, GRM8, GSK3B, GSR, GSS, GSTA1, GSTA2, GSTA3, GSTA4, GSTA5, GSTK1, GSTM1, GSTM2, GSTM3, GSTM4, GSTM5, GSTO1, GSTO2, GSTP1, GSTT1, GSTZ1, GUCY1A2, H6PD, HADH, HADHA, HAGH, HAL, HARS1, HBA1, HBA2, HBB, HCAR2, HCAR3, HDAC1, HDAC2, HDAC3, HDAC6, HDAC8, HDAC9, HDC, HIBADH, HINT1, HLA-DQA2, HLA-DQB1, HLCS, HMGCR, HMOX1, HMOX2, HNMT, HPD, HPGD, HPGDS, HPN, HPRT1, HRH1, HRH2, HRH3, HRH4, HSD11B1, HSD11B2, HSD17B1, HSD17B10, HSD17B2, HSD17B3, HSD17B4, HSD17B6, HSD17B7, HSD17B8, HSD3B1, HSD3B2, HSP90AA1, HSP90B1, HSPA5, HSPG2, HTR1A, HTR1B, HTR1D, HTR1E, HTR1F, HTR2A, HTR2B, HTR2C, HTR3A, HTR4, HTR6, HTR7, IARS1, IARS2, ICAM1, IDE, IDH3A, IDH3B, IDH3G, IFNAR1, IFNAR2, IFNG, IFNGR1, IFNGR2, IGF1R, IGF2R, IGFBP3, IGFBP7, IGSF10, IKBKB, IL11RA, IL1B, IL1R1, IL2RA, IL2RB, IL2RG, IL3, IL3RA, IL5, IL6, IMPA1, IMPA2, IMPDH1, IMPDH2, INPP1, INSR, ITGA2B, ITGA4, ITGAL, ITGAV, ITGB1, ITGB2, ITGB3, JUN, KARS1, KCNA1, KCND2, KCND3, KCNE1, KCNH2, KCNH6, KCNH7, KCNJ1, KCNJ12, KCNJ3, KCNJ5, KCNJ6, KCNJ8, KCNK1, KCNK2, KCNK3, KCNK6, KCNK9, KCNMA1, KCNMB1, KCNMB2, KCNMB3, KCNMB4, KCNN1, KCNN2, KCNN3, KCNN4, KCNQ1, KCNQ2, KCNQ3, KDM5D, KDR, KIT, KLK1, KRT12, KRT7, KRT8, KYAT1, KYAT3, KYNU, L3HYPDH, LARS1, LARS2, LCK, LCMT1, LCMT2, LCT, LDHA, LDHAL6A, LDHAL6B, LDHB, LDHC, LDLR, LGSN, LHCGR, LIAS, LIG1, LIG3, LIPF, LIPT1, LMAN1, LPA, LPL, LRAT, LRP1, LRP2, LTA, LTC4S, LYZ, M6PR, MAOA, MAOB, MAP1A, MAP2, MAPK1, MAPK3, MAT1A, MAT2A, MC2R, MCCC1, MCCC2, MCFD2, MDH1, MDH2, ME1, ME2, ME3, METAP1, METAP2, MGAM, MGST1, MGST2, MGST3, MMAA, MMAB, MMACHC, MME, MMP1, MMP10, MMP11, MMP12, MMP13, MMP14, MMP15, MMP16, MMP17, MMP19, MMP2, MMP20, MMP21, MMP23B, MMP24, MMP25, MMP26, MMP27, MMP28, MMP3, MMP7, MMP8, MMP9, MMUT, MOCOS, MPO, MR1, MS4A1, MS4A2, MSMO1, MT-ND1, MT-ND2, MT-ND3, MT-ND4, MT-ND4L, MT-ND5, MT-ND6, MTAP, MTFMT, MTHFD1, MTHFD2, MTHFR, MTNR1A, MTNR1B, MTOR, MTR, MTRR, MTTP, MUC2, MYC, NADSYN1, NAE1, NAGK, NAGLU, NAGPA, NAGS, NARS1, NARS2, NDUFA1, NDUFA10, NDUFA11, NDUFA12, NDUFA13, NDUFA2, NDUFA3, NDUFA5, NDUFA6, NDUFA7, NDUFA8, NDUFA9, NDUFAB1, NDUFB1, NDUFB10, NDUFB2, NDUFB3, NDUFB4, NDUFB5, NDUFB6, NDUFB7, NDUFB8, NDUFB9, NDUFC1, NDUFC2, NDUFS1, NDUFS2, NDUFS3, NDUFS4, NDUFS5, NDUFS6, NDUFS7, NDUFS8, NDUFV1, NDUFV2, NDUFV3, NEU1, NEU2, NFKB1, NFKB2, NFS1, NGF, NID1, NISCH, NNMT, NNT, NOS1, NOS2, NOS3, NOXO1, NPC1L1, NPPB, NPR1, NPR2, NPR3, NPSR1, NPY2R, NQO1, NQO2, NR0B1, NR1H4, NR1I2, NR3C1, NR3C2, NRP1, NSDHL, NT5C2, NT5E, NTRK1, NTRK2, NTSR2, OAT, OAZ1, OAZ2, OAZ3, ODC1, OGDH, OGFOD1, OGFOD2, OPLAH, OPRD1, OPRK1, OPRL1, OPRM1, OTC, OXCT1, OXCT2, OXT, OXTR, P2RY12, P2RY2, P3H1, P3H2, P3H3, P4HA1, P4HA2, P4HTM, PADI1, PADI2, PADI3, PADI4, PADI6, PAH, PAICS, PAM, PANX1, PARS2, PC, PCCA, PCCB, PCSK1, PCSK2, PCYT1A, PCYT1B, PDE10A, PDE11A, PDE1A, PDE1B, PDE2A, PDE3A, PDE4A, PDE4B, PDE4C, PDE4D, PDE5A, PDE6G, PDE6H, PDE7A, PDE7B, PDE8A, PDE8B, PDGFRA, PDGFRB, PDHA1, PDHA2, PDHB, PDPK1, PDXDC1, PDXK, PDXP, PECR, PF4, PFAS, PGD, PGR, PHGDH, PHOSPHO1, PHYH, PHYKPL, PIK3R1, PIK3R2, PIK3R3, PIM1, PIPOX, PISD, PKLR, PKM, PLA2G1B, PLA2G2A, PLA2G2E, PLA2G4A, PLA2G6, PLAT, PLAU, PLAUR, PLCL1, PLD1, PLD2, PLG, PLIN3, PLOD1, PLOD2, PLOD3, PLPBP, PNLIP, PNP, PNPO, POLA1, POLA2, POLB, POLE, POLE2, POLE3, POLE4, POMC, PON1, PPARA, PPARD, PPARG, PPAT, PPIA, PPIB, PPIC, PPIF, PPIG, PPIH, PPP2CA, PPP2CB, PPP3R2, PRDX5, PRG2, PRKAA1, PRKAB1, PRKAB2, PRKCA, PRKCB, PRLR, PRNP, PROC, PROCR, PRODH, PROS1, PROZ, PRSS1, PSAT1, PSMB1, PSMB2, PSMB5, PSMD1, PSMD2, PTDSS1, PTDSS2, PTGDR, PTGDR2, PTGER1, PTGER2, PTGER3, PTGER4, PTGFR, PTGIR, PTGIS, PTGR2, PTGS1, PTGS2, PTH1R, PTK2B, PTPN1, PTPN4, PTPRE, PTPRS, PYCR1, PYCR2, PYCR3, PYGB, PYGL, PYGM, QDPR, QPRT, RAF1, RAMP1, RAMP2, RAMP3, RARA, RARB, RARG, RARRES1, RB1, RBP1, RBP3, RDH11, RDH12, RDH13, RDH14, RDH5, RDH8, REN, RENBP, RETSAT, RFK, RHO, RHOB, RLBP1, RNASE1, RNASE3, RORB, RRM1, RRM2, RRM2B, RXRA, RXRB, RXRG, RYR1, S100A1, S100A12, S100A13, S100A2, S100A4, S100B, S100P, SAA1, SAA2, SCARB1, SCLY, SCN10A, SCN11A, SCN1A, SCN1B, SCN2A, SCN2B, SCN3A, SCN3B, SCN4A, SCN4B, SCN5A, SCN9A, SCNN1A, SCNN1B, SCNN1D, SCNN1G, SCTR, SDC2, SDHA, SDHB, SDHC, SDHD, SDS, SDSL, SEC14L2, SEC14L3, SEC14L4, SELP, SEPSECS, SERPINA5, SERPINB2, SERPINB6, SERPINC1, SERPIND1, SERPINE1, SGPL1, SHMT1, SHMT2, SI, SIGMAR1, SIRT5, SLC12A1, SLC12A2, SLC12A3, SLC12A4, SLC12A5, SLC12A6, SLC12A7, SLC13A1, SLC13A2, SLC13A3, SLC16A1, SLC16A2, SLC16A3, SLC16A4, SLC16A5, SLC16A6, SLC16A7, SLC16A8, SLC18A1, SLC18A2, SLC19A2, SLC19A3, SLC1A1, SLC1A2, SLC1A3, SLC1A4, SLC1A5, SLC1A6, SLC1A7, SLC22A11, SLC22A4, SLC22A5, SLC22A6, SLC23A1, SLC25A10, SLC25A12, SLC25A13, SLC25A15, SLC25A18, SLC25A2, SLC25A20, SLC25A22, SLC25A29, SLC25A4, SLC25A5, SLC25A6, SLC2A2, SLC32A1, SLC36A1, SLC38A3, SLC3A1, SLC5A6, SLC6A1, SLC6A14, SLC6A2, SLC6A3, SLC6A4, SLC6A5, SLC6A7, SLC6A8, SLC6A9, SLC7A1, SLC7A11, SLC7A2, SLC7A3, SLC7A4, SLC7A8, SLC7A9, SLC8A1, SLC9A1, SLCO2B1, SMO, SMOX, SMPD1, SMPD3, SMPD4, SMS, SNAP25, SOAT1, SOAT2, SORD, SPTLC1, SPTLC2, SPTLC3, SQLE, SRC, SRD5A1, SRD5A2, SRPK2, SRR, SST, SSTR1, SSTR2, SSTR5, ST14, STAT5B, STMN4, SUCLA2, SUCLG1, SUCLG2, SUCNR1, SULT1E1, SV2A, SYT2, SYTL4, TAAR1, TACR1, TARS1, TARS2, TAS1R2, TAT, TBXA2R, TBXAS1, TCN1, TFPI, TGFB1, TH, THBD, THNSL1, THRA, THRB, TLR2, TLR7, TLR8, TLR9, TMLHE, TNF, TNFRSF1B, TNFSF11, TNK2, TNNC1, TNNC2, TOP1, TOP1MT, TOP2A, TOP2B, TPH1, TPK1, TPMT, TPO, TRDMT1, TRIM13, TRPA1, TRPM8, TRPV1, TRPV3, TSHR, TSPO, TUBA1A, TUBA4A, TUBB, TUBB1, TUBB3, TUBB4B, TUBD1, TUBE1, TUBG1, TXNDC12, TXNRD1, TYMS, TYR, UGCG, UGDH, VAMP1, VAMP2, VARS1, VCAM1, VDAC1, VDAC2, VDAC3, VDR, VEGFA, VKORC1, VKORC1L1, VTN, VWF, WARS1, WARS2, XDH, YARS1, YARS2, YES1

Column: 1471-2164-14-S4-S1-S2.xlsx-Sheet1-Target_gene; 1471-2164-14-S4-S1-S6.xlsx-Illicit-extend_drug-target_netw-Target_gene
Caption: 159 nodes (86 illicit drugs and 73 target genes) and 563 edges (Additional file **2**)  Additional file 2List of pairs in illicit drug-target network  Click here for file
Genes (73): ADRA1A, ADRA1B, ADRA2A, ADRA2B, ADRA2C, AKR1C3, AR, CA1, CA2, CACNA1A, CARTPT, CHRM1, CHRM2, CHRNA4, CHRNA7, CNR1, CNR2, DRD2, ESR1, GABRA1, GABRA2, GABRA3, GABRA4, GABRA5, GABRA6, GABRB1, GABRB2, GABRB3, GABRD, GABRE, GABRG1, GABRG2, GABRG3, GABRP, GABRQ, GABRR1, GABRR2, GABRR3, GRIA2, GRIK2, GRIN2A, GRIN2B, GRIN2C, GRIN2D, GRIN3A, GRIN3B, HSD17B1, HSD3B1, HTR2A, HTR2B, HTR2C, HTR6, MAOA, MAOB, NR3C1, OPRD1, OPRK1, OPRL1, OPRM1, POMC, PRLR, SCN10A, SCN11A, SCN5A, SIGMAR1, SLC18A1, SLC18A2, SLC6A2, SLC6A3, SLC6A4, TAAR1, TRIM13, TSPO
